Paper: PMC9277774
Gene lists read by software from the paper's tables and supplementary files (Rummagene). Names were converted to human gene symbols, whatever the organism studied; row order is not kept.

Column: fspor-04-882516.nxml--Unnamed_0
Caption: a decision outcome were selected for further analysis. Those identified processes are listed in **Table 3**  Process prioritization ratingsM1M2C1C2C3C4C5C6C7C8C9C10C11C12C13C14C15C16
Genes (10): C12orf57, C2, C3, C4A, C5, C6, C7, C9, PLAC8, SUPT20H
